Gene lists read by software from the paper's tables and supplementary files (Rummagene). Names were converted to human gene symbols, whatever the organism studied; row order is not kept.

Genes (11): ATF4, HMOX1, PNPLA8, GCLM, AKR1C3, SQSTM1, OSBP, LCE1E, CDK1, NQO1, B2M
Column: mmc6.xlsx-Tabelle1-Gene_ID
Caption: Supplementary material

Genes (11): CHST11, PCK2, GJB2, PSAT1, OSBP, TRIM14, INO80C, NOTCH1, GPT2, HMGCS1, BRIX1
Column: mmc4.xlsx-UVA-Unnamed_1; mmc4.xlsx-UVA-Unnamed_7
Caption: Supplementary material

Genes (10): FBN2, HMOX1, SQSTM1, FLRT2, AKR1C1, MAFG, TNFSF9, CD55, FST, PLXNA2
Column: mmc4.xlsx-UVPAPC-Unnamed_1; mmc4.xlsx-UVPAPC-Unnamed_7
Caption: Supplementary material

Genes (299): RRAD, MAP1B, MIA2, MACO1, EPGN, TMEM158, MACC1, GULP1, SEC24D, C3orf52, IGFBP3, AKR1C3, TTC39B, SSR1, MRPS18B, CBS, JAZF1, SESN2, FZD10, IFRD1, ATG13, ABL2, G0S2, UBALD2, LYAR, TXNIP, HCAR2, SRSF2, CTH, ARL5B, HDAC9, HAS3, BRWD1, POLE2, RBM33, LARP6, BRIX1, SELENOS, CSRP2, LIN54, MTHFD2, HNRNPA1, RORA, GAREM1, FNIP2, RNASE4, IL1B, POLR1B, C1orf54, RIOK3, UBL3, PLAT, ESRP1, GDF15, ST3GAL5, INSIG1, SLC17A5, PAK1IP1, CREBRF, LYRM7, NOP58, FLCN, KDM3A, STC2, HSPA2, TFRC, LYSMD3, KLHL24, IRS2, MEST, PLEKHM1, MBNL2, FBXO8, GPNMB, USP53, TRIM14, YPEL5, TIMCC, ANKRD11, ABHD15, DUSP6, HDAC5, CBLB, PRSS8, AVPI1, DDIT3, NR1D2, PMS1, OTUD1, SH3KBP1, RIMKLB, NUPR1, CHST11, GEMIN5, UHRF1, PARP9, FRAT2, HSPA5, HMGCS1, LRP8, SIK1, MT1G, SDCBP2, PTGS2, KDM7A, RNASE7, CCDC28A, EPHB3, LDLR, WDR3, FBXL20, TSEN2, SLC30A1, TMEM177, RNF103, DUSP10, EXOSC2, CRYAB, NUMBL, HEATR3, BRI3BP, PIGA, UBXN7, RRS1, GNG2, TBC1D15, STX3, SLC33A1, RNMT, CXCL1, XBP1, MEF2D, DEDD2, PNRC1, ULBP1, ENC1, OSBP, LGALSL, YPEL2, PNPLA8, NUS1, NIBAN1, HMGCR, GFPT1, ZBTB43, FOLR3, JMJD1C, SLITRK6, MAT2A, PIM1, BBC3, SEL1L, CBX4, SCFD2, FOSL2, TXNRD1, RIT1, CYP1A1, ATF3, GJA5, DNAJB4, TMEM39A, MNT, SLC1A4, TPX2, LMAN1, HMOX1, TTC17, TCF4, NDRG1, ZBTB8A, PSAT1, AGR2, FAM111B, TSC22D3, NDEL1, NOTCH1, FNIP1, EPN3, TMEM97, SLC7A11, CYLD, PCK2, KLF9, OGA, GOLPH3L, GPT2, NET1, HSPB8, HSPA13, CTSC, GOLT1B, PCYOX1L, BEX2, CCN2, C9orf72, SUCO, MSMO1, CXCL3, GCLC, ARG2, KLHDC8B, ATP11B, CXCL6, IL6R, NFIL3, ZNF805, CXCL5, POP1, TOB1, HERPUD1, WIPI1, NDRG4, HYOU1, PHGDH, EDN1, FMNL1, DNAJC3, ERO1B, FOS, LARP1B, TESK2, GOLGB1, IFIT1, SQLE, SAV1, PJA2, RPS27A, JMY, TIPIN, DNAJB9, VSNL1, CD55, TTBK2, TPPP, HBP1, FGFBP1, SQSTM1, FBXO25, PHLDA2, MTUS1, RRAGC, RPS6KA5, ARHGAP1, MAF, HMGA2, HECA, AKR1C2, BAMBI, ZFAND5, MLKL, ABHD4, KCNK1, INO80C, PDCD4, RO60, SELENOK, ASNS, PCMTD1, FBXO32, ARRDC4, ELOVL6, ERBB3, SLC35G1, EIF2AK3, PTHLH, CDKN1C, ZNF165, COL12A1, TRIB3, GJB2, CEBPG, AKR1C1, ACKR3, SMIM14, CXCL8, EEIG1, RB1CC1, CDRT4, BEND3, LRRC37B, LZTFL1, RIGI, L1TD1, NECTIN4, KLHL28, ATF4, DUSP1, FGF2, GBP1, THBS2, BBS12, RPGRIP1, IL36G, TRPV3, GCLM, MCM10, SYVN1, GABARAP
Column: mmc1.xlsx-UVA-Official_Symbol
Caption: Supplementary material

Genes (270): FSAF1, ZNF180, PCDH7, CCDC71, NABP1, FAM50B, HAS3, TNFSF9, GCLC, CCN2, TNS4, ZNF365, CXCL3, JMJD4, CCDC138, GJA5, FST, RRP7A, CHAMP1, GAB2, FAM111B, ARRDC3, PPP1R3C, PUS7L, ZC3H8, PLAT, PRIM1, THEM4, MAFG, ABHD4, WDR73, TMEM41B, FBN2, TJP2, FLRT2, GPNMB, HDAC5, TIMP3, BAMBI, IFIT5, PRICKLE1, RIOX2, NUP98, BRWD1, RPS6KA5, AKR1C1, ALKBH2, FERRY3, ZNF502, TRNT1, MCPH1, FAM13B, CD55, ZNF232, AKIRIN2, ATP11B, ZNF480, DDX28, ADRB2, MARS2, DTL, RUNX1, SLC7A11, P2RY2, CLK4, HDAC9, WDR3, ZBTB24, LRAT, SLC6A6, PTPRE, DDX42, SFR1, CREBRF, PSPC1, GEMIN5, RTL10, TIGD5, REL, CTSC, SRSF8, FBXO9, C12orf43, ZNF780A, PHLDA1, GPATCH4, ETS1, IL13RA2, GPX2, HMOX1, WTAP, RGS2, MTRES1, PLAG1, JUN, BMP2K, GCLM, DKK1, ZNF165, SMURF2, GLCCI1, LGALSL, SACK1B, RORA, RIT1, SLC30A6, MYC, METTL1, ZNF544, TOE1, KLHL9, TMEM185B, TSPYL5, THNSL1, HMGA2, ZNF302, ZFAND5, PNO1, ZSWIM6, TSEN2, EHD1, POP1, LUC7L3, VANGL2, MMACHC, SOX9, POLR1B, TP53RK, ZNF268, CYLD, SYBU, LCORL, L1TD1, THBD, SRSF6, TSC22D3, ZNF573, KDM3A, MFSD8, ZNF485, PNRC1, KRCC1, PARP9, PCMTD1, TIPIN, C17orf58, PLK2, NOP56, KDM7A, PGRMC2, FTH1, TRPV3, OSGIN1, PPIF, CXCL2, TXNIP, MAT2A, ZNF562, GRB7, NUPR1, C6orf120, UBALD2, ZNF445, SRP19, ARRDC4, PNPLA8, DUSP4, OSMR, KLHL24, URB2, MBLAC2, ARHGEF39, PIGM, PLXNA2, IL1B, TMEM177, NHLRC1, CXCL1, FAN1, KLF3, DENND4C, HBP1, TOB1, GPAM, JMJD1C, CYP1A1, HEATR3, ID3, SRSF7, LCMT2, DEDD2, ANKRD10, LPCAT1, NUS1, SQSTM1, CDKN1C, YPEL2, RRS1, NCOA3, IRAK2, SLC35B4, RFXAP, ADAMTS6, FPGT, ELAC1, HPS6, PMEPA1, GULP1, EDN1, SP100, AKR1C2, UNKL, ARL4C, NOL8, CCNG2, KLF9, KLHL28, ZNF689, EXO5, SRSF3, KNOP1, SCAF8, DYRK2, EXOSC2, TTPAL, ZNF30, BEND3, CCDC8, DNAJB4, PRPF4, CNOT6L, ANKRD22, NIFK, NDUFS2, SOX4, CYREN, EIF5, RRAD, YPEL5, ENC1, ETNK1, THBS1, TMEM182, AKR1C3, VEGFA, SLC26A2, ATF3, POLE2, NANOS1, DCAF4, RNF145, MAP2, FBXO45, TXNRD1, YAE1, B3GALNT1, ZC3H4, PRMT6, SETMAR, NET1, ZNF287, ZBTB43, S1PR1, ACTRT3, RPGRIP1L, ABHD15, KCTD12, PTGS2, CCN1, SAP30BP
Column: mmc1.xlsx-UVPAPC-Official_Symbol
Caption: Supplementary material

Genes (602): NFIB, RAB13, MAP1LC3B, FASTKD3, PSMB4, WDR91, SLPI, LRPAP1, RAP1A, DNASE2, AKR1C1, RPL10A, RPL26, MICAL2, CHD4, CNBP, H1-1, CD55, ESRRB, MRPS5, PLAUR, DNAJA2, TRIAP1, FLNA, ACLY, FLII, CLIC1, LAPTM4A, TUBG1, YWHAB, LGALS8, PSMA4, ZNF638, MAFG, MBD3, DDX39B, TMEM115, MARCKS, PSMD3, STIP1, HMGCL, RRS1, PTCD1, YWHAG, SPTAN1, IGSF3, CAP1, GTPBP10, ERCC3, S100A2, RFTN1, SLC39A14, VASP, CFL1, CEBPD, TOP2B, IMPDH1, PTPN13, NECTIN1, YWHAH, CD151, MPV17, IL18, CAMK2D, PSMB6, DYNC1H1, HSPB1, TCERG1, FXYD3, GSTO1, HSPA13, CDC40, F3, GIPC1, HAS3, PRNP, HMGCS1, COL4A2, AHCYL1, CAD, STAU1, CHAF1B, U2AF1, MYL1, UCHL3, PSMC5, DPYSL3, CLCN7, PRDX6, GFPT1, DBN1, ANXA2, CYCS, PPP1R8, RBM34, ATP2C1, MRPS9, CHTF8, SRSF6, MYH10, SPINT2, PVR, TCP1, HSP90AB1, HADHB, PSMC6, NOLC1, TFAP2A, KIF22, TRIM26, ZBTB7B, KRR1, NELFE, GRSF1, KEAP1, SNRPA, VPS4B, EEF1G, TPP2, PFDN1, PGRMC2, MYO1D, NCAPH, RAB9A, SLC19A1, PSMD8, RPL4, GAPDH, PEX14, MTA1, GGCX, FADS2, ZRANB2, ALDOA, UGCG, SNAPIN, SEC31A, IMPDH2, MKI67, EPHB4, ACTB, CRKL, ECE1, APRT, MT-CO2, AIMP2, PSMD12, PPA1, MTHFD1, NVL, BNC1, RFC5, PGD, UBE2D2, LSM6, CCT3, HCCS, PSMD11, RAP1B, TPM3, RPL34, PSMA7, PPP1R7, TIMM17B, POP4, ANXA1, CALU, CDK11B, ENDOG, CHAF1A, SDC1, KRT6B, TRIP13, CRTAP, EIF3B, TNFSF9, PDCD11, NUMB, PDK3, EXOSC10, RPL15, TOR1B, TTLL12, SPRR1B, SAFB, CAPRIN1, HSPA4, EEF1A2, ANXA5, MYH9, GTF3C1, TOMM20, YY1, REEP5, HK1, GM2A, ANXA3, CEBPB, IGF2R, YWHAQ, TUBB, SARNP, FHL2, MYO1E, TUBA1B, ADAM8, MFGE8, CISD3, GRK6, EEF1D, G3BP1, PES1, MYL6, NAP1L1, SNRPD2, PSMC2, IARS1, BUB3, IVL, POLR1A, MDC1, CNTN1, SLC75A1, CCT6A, IDH1, NOTCH1, RPL35, PRKAA1, NDUFA3, ACOX1, NCAPD3, COPA, SLC25A12, UMPS, ARCN1, FABP5, SLC31A1, PLOD1, LSM8, RPP38, ACACA, POLRMT, SACK1G, GJB2, CARS1, EPPK1, CMPK1, METTL15, SNU13, PSMD4, XPO1, SERPINE1, PSMD9, TOP2A, UBA6, TGFBI, SERPINE2, FASN, BCAM, ANXA11, HDAC3, SLC1A3, PRPF3, COQ9, ZFP36L2, PWP1, LMNA, TPI1, SPTBN1, SMARCA2, DUSP11, NSF, SPINT1, TUBB4B, MRPL3, ERCC6, XPC, PUM3, FOSL2, CCT4, TNFRSF10B, GOLGA3, SLC5A3, KIF20A, SRSF2, PSMA6, PLEKHG3, CDC27, SNRNP70, TRIP12, RBM3, KRT2, LMAN1, RAB10, AQR, CKAP4, ZFPL1, SMARCA4, PTGS2, ATP2B1, PRDX1, TPM4, ARHGDIA, FLNB, RBM5, PLOD2, CA12, RPL19, GPX1, CTDSPL, PKM, CYP27B1, GPC1, GOT1, KPNA2, COPB1, TRAPPC13, SQSTM1, SAP18, AHNAK, TIMM23, MST1R, FBN2, TRIM27, PRC1, SRI, CCNK, ALAS1, CNN1, DDX5, PTGES3, NT5E, PCNA, PSMD2, GTF2B, PGAM1, SART3, RSL1D1, DLST, TNFRSF21, TST, CLPTM1, EZH2, GCAT, PSMD6, PRORP, LARS2, RPL17, PFKP, DGKA, PSAP, H1-4, RAN, FSCN1, ARPC3, AFDN, SYNGR2, S100A9, PLK1, TRIM32, S100A11, BSG, KIF5B, ANXA4, NSD2, PSMB1, SGTA, ARF4, H1-5, CSNK2B, ERAL1, RPL7A, SLC25A6, CAPNS1, JAK1, GSN, DTYMK, HNRNPDL, SPARC, SEC16A, TXN, VAMP2, KRTDAP, PPL, ANXA7, THBS2, FHL1, HSPA5, PPIC, CPSF4, CENPF, NDUFA1, RAB39A, DARS1, PRKRA, EIF4G1, ANTXR2, CUL3, LAD1, NUP214, CD9, PLXNA2, FST, SCD, PSMD7, EZR, HSP90AA1, ARF1, CAST, TCOF1, FLRT2, HINT1, NME2, GTF2I, LSM3, OSBP, SRSF4, STXBP2, CDC37, HSPA2, LDLR, SUB1, SET, RPL18, LMAN2, MAP4, SCAMP2, PPP1CC, FDFT1, ZNF207, RPL14, HMOX1, EIF4G2, SOD1, ARL6IP5, RPL24, DST, RPLP0, H1-3, PTDSS1, BRD1, PHGDH, GPAA1, PABPC4, HMGCR, ALDH1B1, ACP1, PSMA1, ACSL4, DDX39A, PPP6C, RAB32, SRP72, PSMA3, DNAJC13, RAB6A, AHCY, TRA2A, H1-0, BIRC5, EHHADH, KCNK1, MRE11, SNX4, NPC1, H2AC14, WDR46, SETD1A, KLF4, ALCAM, ACP2, TPP1, FKBP5, EPRS1, RBMS1, MSN, TGFBR2, PRKAR1A, CDK7, RPSA, RFC1, CD63, PEX3, PRMT5, CDK2AP1, HMGA1, POLR3A, EPHX1, OXSR1, RPL6, NFKB1, PIP4K2B, BPTF, PSMC4, CCT8, UBA1, YWHAZ, MTPN, EFEMP1, FAT1, GJA1, SFN, PSMD14, YARS1, MRPS14, HSPA1B, NRP2, NAMPT, ZMYM3, DHX8, COL7A1, AIMP1, PLIN3, CALD1, HNRNPH2, NDUFC2, TPR, CD82, BCKDK, POLR2F, S100A8, EMD, HIRA, ECI1, NFYC, RPS27, PYCR1, GATC, CCT5, LAMB1, PSMC1, CDSN, SMARCB1, PRKAR2A, P4HA2, GNL2, S100A6, GART, IQGAP1, EED, RPS6, EIF3F, ADSS2, ADD1, USO1, ARHGAP1, DNMT1, BASP1, SPRR2B, MYL12A, HNRNPA3, PFN1, UBE2L3, HSPA8, DDX10, SLC12A2, PAFAH1B3, CAV2, PRSS8, SLC7A1, RNH1, NSA2, SRSF1, JUND, FOSL1, YBEY, BRD4, SYF2, UQCRH, GPHRA, IL6ST, RPL11, HGS, RARS1, THBS1, H1-2, SOAT1, TUBB2A, CLK1, SAP30, CTSV, PSMB3, RPS3, SNRPD1, HSPA4L, CDC20, YWHAE, MAN1A1, EPHA1, RPL27, CCN1, SNX17, BNIP1, TPBG, GNG5, DHX16, TNIP1, SUZ12, TACC1, SMARCA5, AREG, PFKL
Column: mmc3.xlsx-UVPAPC-Official_Symbol
Caption: Supplementary material

Paper: PMC6243031
